Source: Rummagene, which extracts columns of genes from supplementary tables. Genes are given as human symbols even where the study used another organism, and not in the table's order.

Genes (12): RPTOR, MTOR, RICTOR, PKM, POU2F1, PDK3, PDK2, MYC, HIF1A, PIK3R1, PDK1, PDK4
Column: 12885_2019_5475_MOESM1_ESM.docx-0-Validation_Set_5
Caption: In addition to SLC2A family genes, the following **1**  Table S1. Univariate cox regression analysis of glycolysis related genes for OS and DFS Table S2. Univariate and multivariate Cox regression analyses of BRAF mutation and the clinicopathological factors in the discovery set (TCGA COADREAD cohort) Table S3. Univariate and multivariate Cox regression analyses of KRAS mutation and the clinicopathological factors in the discovery set (TCGA COADREAD cohort) Table S4. Univariate Cox regression analysis of HIF, TP53, TYMS genes for OS and DFS in the discovery set (TCGA COADREAD cohort) (DOCX 25 kb)

Paper: PMC6446261
